Source: Rummagene, which extracts columns of genes from supplementary tables. Genes are given as human symbols even where the study used another organism, and not in the table's order.

Genes (6): C12orf57 C4A C5 CD82 CKLF POLR3H
Column: ddn130.nxml--SNP
Caption: between African American schizophrenics and normal controls at C1, C5 and C11 (PvuII) (Table **3**)  Allelic and genotype case–control analysis in African Americans is shownC1bC4C5bC10C11bC16C25C32C33C24

Paper: PMC2465798
